Source: Rummagene, which extracts columns of genes from supplementary tables. Genes are given as human symbols even where the study used another organism, and not in the table's order.

Genes (25): ABCA1, AMPD3, ANGPTL4, CETP, DOCK6, FADS1, GALNT2, GDAP1L1, KCTD10, LIPC, LIPG, LPL, MMAB, NUTF2, PGS1, PSKH1, RAB11B, SBNO1, SCARB1, SLC39A8, STARD3, TRIB1, TRPS1, TTC39B, UBE2L3
Column: 1475-2840-12-95.nxml--Unnamed_3
Caption: A total of **2**  HDL-associated SNPs included in the genetic risk scores (GRS)Gene(s)GLUL, ZNF648SLC39A8TRPS1AMPD3MMABSBNO1SCARB1PSKH1STARD3PGS1ANGPTL4DOCK6UBE2L3GALNT2TBL2, BCL7BLPLTRIB1TTC39BABCA1FADS1ZNF259, APOA5KCTD10LIPCCETPNUTF2LIPGRAB11BGDAP1L1

Paper: PMC3695806
